Gene lists read by software from the paper's tables and supplementary files (Rummagene). Names were converted to human gene symbols, whatever the organism studied; row order is not kept.

Genes (49): A2M AKR1B1 APBB1IP APOC1 APOE BTG2 C1QA C1QB C1QC C3 C3AR1 CD9 CEBPD CSF1R CTSB CTSC DDIT4 DNAJB4 EGR1 EIF4A2 FCGR2A FCGR3A FOS GADD45B GPR34 HERPUD1 HSPA1A HSPA1B HSPA6 IFNGR1 ITM2B JUN LAIR1 LILRB4 LIPA MEF2A MS4A4A MS4A7 NPC2 PIK3R1 RASSF4 RCSD1 RGS10 RHOB SCAMP2 TREM2 TSC22D3 TXNIP ZFP36L2
Column: 41467_2022_33780_MOESM3_ESM.xlsx-Table_S82-Table_S82

Genes (105): ACSL1 AGTRAP AHNAK AIF1 ALDOA AP1S2 APLP2 APOBEC3A ATP5F1E BCL2A1 BIRC3 BLVRB BRI3 BTG1 C5AR1 CARD16 CAST CD37 CD44 CD48 CD52 CD55 CEBPB CFD CFP CLEC4E CSF3R CSTA CTSS CXCL2 CXCL8 EIF1 ELL2 ELOB EMP3 EREG FCER1G FCN1 FGR FLNA FPR1 FTH1 GMFG GSTO1 HCK HCST HLA-B HLA-C IER3 IFITM2 IFITM3 IL1B IL1RN LILRA5 LILRB2 LIMD2 LST1 LTA4H LY6E LYZ MYL6 NAMPT NCF2 NFKBIA NFKBIZ NLRP3 OAZ1 PFDN5 PILRA PLAUR PLBD1 PLIN2 PNP PNRC1 S100A10 S100A11 S100A12 S100A4 S100A6 S100A8 S100A9 SAMSN1 SERP1 SERPINA1 SH3BGRL3 SLC11A1 SLC25A37 SOD2 STXBP2 TALDO1 THBS1 TIMP1 TKT TNFAIP2 TNFAIP3 TNFRSF1B TRAPPC5 TREM1 TSPO TYROBP VCAN WTAP XBP1 YBX3 ZEB2
Column: 41467_2022_33780_MOESM3_ESM.xlsx-Table_S83-Table_S83

Genes (183): ACTB ACTG1 ACTN1 ADAM8 AHR AKAP13 AREG ARF6 ARFGAP3 ARID5A ARL4A ARL4C ATP1B1 ATP1B3 BCL3 BHLHE40 BID BORCS5 BZW1 CALR CD1C CD1E CD207 CD74 CD83 CD86 CDK2AP1 CHMP1B CIB1 CLEC10A CMTM6 CNN2 COTL1 CPVL CREM CSF2RA CSRNP1 CST3 CST7 CTNNB1 CTSZ CXCL16 CYP2S1 CYTIP DDX21 DENND1B DUSP4 DUSP5 EIF4A1 EIF4A3 EMD ENTPD1 ETF1 ETV3 ETV6 EZR FCER1A FCGR2B FKBP4 FNIP2 FOSL2 G0S2 G3BP2 GDI2 GLA GLS GNA13 GNA15 GNAS GPAT3 GPR137B GPR183 GSN GSPT1 H3-3B HIC1 HIF1A HLA-DPA1 HLA-DPB1 HLA-DQA1 HLA-DQB1 HLA-DRA HLA-DRB1 HMGN1 HSP90AB1 HSPA5 HSPA9 HSPD1 IFI30 IL2RG INSIG1 JAML JMJD1C JOSD1 JUND KLF4 LCP1 LDHA LDLRAD4 LITAF LMNA LSP1 MALT1 MAPK1IP1L MBOAT7 MCL1 METRNL MIDN MKNK2 MRPS6 MTHFD2 MYADM NAP1L1 NDEL1 NFKB1 NGLY1 NR4A3 NRARP NUDC OGFRL1 P4HA1 PABPC1 PAF1 PAK1 PDE4A PDE4B PDIA3 PIM3 PKIB PLAC8 PLSCR1 PPA1 PRCP PRMT9 PSTPIP2 PTGER4 PTMA PTP4A2 PTPN1 RAB20 RALA RANBP2 RAPGEF1 RASSF5 REL REV3L RGCC RNF149 RPS3A RUNX3 SATB1 SEC61B SELENOK SEPTIN6 SERPINB1 SERPINB9 SLC16A3 SLC25A33 SLC2A3 SLC7A5 SNX9 SPIB SPINT2 SQSTM1 SRGN STK4 STX11 SUB1 SYAP1 SYNGR2 TAF10 TAGLN2 TAMALIN TPM4 TRIB1 TUBA1A VEGFA VIM YPEL5 YWHAZ ZC3HAV1 ZFP36 ZNF331
Column: 41467_2022_33780_MOESM3_ESM.xlsx-Table_S84-Table_S84

Genes (56): ACP5 ALDOA ANXA2 ANXA5 APOC1 APOE ATOX1 ATP6V1F BRI3 CAPG CD44 CD63 CD68 CD9 CSTB CTSB CTSD CTSL ENO1 FABP5 FBP1 FTH1 FTL GPNMB GPX4 GRINA GSTO1 HMOX1 IL4I1 LAMP1 LGALS1 LGALS3 MIF MT1A MT1E MT1F MT1G MT1H MT1M MT1X MT2A PDE4DIP PGD PRDX1 PSAP RNH1 RPS27L S100A10 S100A11 SDCBP SQOR TALDO1 TGFBI TMEM176A TMEM176B TXN
Column: 41467_2022_33780_MOESM3_ESM.xlsx-Table_S85-Table_S85

Genes (27): CD44 DNAJA4 ERN1 IFRD1 MT-ATP6 MT-ATP8 MT-CO1 MT-CO2 MT-CO3 MT-CYB MT-ND1 MT-ND2 MT-ND3 MT-ND4 MT-ND4L MT-ND5 MT-ND6 RSRP1 SLC38A2 SOX4 SRRM2 TAOK3 TCF25 TSPYL2 USP15 VMP1 ZEB2
Column: 41467_2022_33780_MOESM3_ESM.xlsx-Table_S86-Table_S86

Genes (162): A2M AKR7A2 ANAPC11 ANP32B ANP32E AP2S1 ARL2 ARL6IP1 ATP5MC3 ATP5PF BANF1 BLOC1S1 BUB3 CALM2 CALM3 CAPG CARHSP1 CBX3 CD151 CD59 CDK1 CDK2AP2 CDK4 CENPF CENPW CENPX CKAP2 CKS1B COMMD4 COX20 COX5A COX6A1 COX6C COX8A DCK DDX39A DEK DNAJC15 DNMT1 DTYMK DUSP23 DUT ENO1 ERH ERP29 FDPS FKBP1A GAPDH GGH H2AX H2AZ1 H2AZ2 H4C3 HMGB1 HMGB2 HMGN2 HNRNPA2B1 HNRNPAB HNRNPR HPRT1 ID3 IDH2 IMPDH2 KIF22 KPNB1 KTN1 LDHB LMNB1 LSM2 LSM3 LSM4 MAD2L1 MCM7 MGST3 MIF MIS18BP1 MKI67 MRPL37 MRPL51 MZT2A MZT2B NAA38 NASP NDUFB3 NDUFB6 NME1 NME4 NUCB2 NUCKS1 NUSAP1 P4HB PA2G4 PARP1 PCLAF PDAP1 PDCD5 PDIA6 PGAM1 PIN1 PKM PPIA PPP1CC PRDX3 PRKDC PSIP1 PSMA3 PSMB2 PSMB8 PSMC3 PSME2 PTMA PTTG1 PTTG1IP RAD21 RALY RAN RANBP1 RBBP7 RBX1 RHOA RPA3 RRM2 SAE1 SELENOW SET SIVA1 SKA2 SLC25A39 SLC25A5 SMC1A SMC2 SMC3 SMC4 SNRPD1 SNRPD3 SNRPE SRP9 SSRP1 STMN1 STOM SUMO2 SUMO3 TECR TK1 TMED9 TMEM109 TMEM258 TMPO TOMM5 TPI1 TPR TUBA1B TUBB TYMS UBE2C UQCC2 UQCRQ VDAC3 VPS29 XRCC5 YWHAE YWHAH
Column: 41467_2022_33780_MOESM3_ESM.xlsx-Table_S87-Table_S87

Genes (195): ACP3 ADI1 ADIRF AGR2 AHCY ALDH9A1 ALKBH7 AMD1 ANAPC11 ARID5B ARL1 ATP5IF1 ATP6V1G1 AZGP1 BCAM BEX3 BNIP3 CBR1 CD151 CD24 CD46 CD9 CENPX CIRBP CKB CLDN3 CLDN4 CMPK1 CNPY2 COA3 COL9A2 COPB2 COX6A1 CREB3L1 CREB3L4 CRYL1 CUTA CYB5A DCXR DHRS7 DNAJC10 DSTN ECH1 ECHDC2 EDF1 EEF1D EHF EID1 ELF3 EPCAM EPHX1 ERGIC1 F3 FASN FIS1 FMC1 FOLH1 FOXA1 FXYD3 GALNT7 GLMP GLO1 GOLM1 H1-0 H2AJ HDLBP HEBP2 HINT1 HMG20B HOXB13 HPN HSD17B4 IDH1 KCNN4 KLK2 KLK3 KLK4 KRT18 KRT8 LMAN1 LRRC26 MAGED2 MARCKSL1 MDK METTL26 MIF MLPH MPC2 MRPL33 MRPL57 MRPS24 MRPS26 MRPS33 MRPS34 MT-CO2 MT-CO3 MT-CYB MT-ND4L MYO6 NAXE NDUFA5 NDUFAF3 NDUFB10 NDUFB4 NDUFC1 NEDD4L NFIC NKX3-1 NME3 NME4 NPDC1 NPY NUCB2 NUPR1 P4HB PCBD1 PDIA4 PDLIM5 PEBP1 PERP PLPP1 PLPP5 PMEPA1 PNKD POLR2I POLR2L PPDPF PPP1R1B PPP3CA PRAC1 PRDX2 PRDX4 PSMB5 PTMS PTOV1 RAB13 RDH11 REXO2 RNF187 RPL12 RPL13A RPL29 RPL3 RPL36 RPL41 RPL7A RPLP0 RPS15 RPS18 RPS4Y1 RPS5 RPS8 SCARB2 SEC11C SEC62 SELENOW SH3YL1 SLC39A7 SLC44A4 SMS SNRPN SORD SPCS2 SPDEF SPON2 STEAP2 SYPL1 SYTL1 TACSTD2 TCEA3 TCEAL4 TMC5 TMEM134 TMEM141 TMEM205 TMEM59 TMEM87A TMPRSS2 TNFSF10 TPD52 TPM1 TRPM4 TSC22D1 TSPAN1 TSPAN13 TSTD1 TTC3 UQCC2 UQCRQ VAMP2 WBP1 XBP1 ZG16B ZKSCAN1 ZNF428
Column: 41467_2022_33780_MOESM3_ESM.xlsx-Table_S88-Table_S88

Paper: PMC9562361 (part 9 of 9)
